Paper: PMC8792070
Gene lists read by software from the paper's tables and supplementary files (Rummagene). Names were converted to human gene symbols, whatever the organism studied; row order is not kept.

Column: main.nxml--Gene
Caption: coding sequences but were not identified as potential cancer driver mutations (Figure 1B and **Table 1**)  Mutations located in protein coding regions in embryonic cells pre-gastrulation, iPSCs, and fetal ISCs in cultureZBED6DNAJC13LRP8SH3RF3SYDE1ATP13A2KMTD2MYCSLITRK6KLF15SMEG2SLIT3LANCL3CEMP1CWC22PER3PREX2
Genes (15): CWC22 SLITRK6 MYC DNAJC13 PER3 ATP13A2 CEMP1 ZBED6 SYDE1 SH3RF3 PREX2 LRP8 LANCL3 KLF15 SLIT3
